Paper: PMC13549230
Gene lists read by software from the paper's tables and supplementary files (Rummagene). Names were converted to human gene symbols, whatever the organism studied; row order is not kept.

Column: thnov16p8650s1.pdf-6-Gene
Genes (5): TGM2, ETS1, CXCR4, ACTB, HK2
